Paper: PMC8568632
Gene lists read by software from the paper's tables and supplementary files (Rummagene). Names were converted to human gene symbols, whatever the organism studied; row order is not kept.

Column: v1.xml-Table_1-Gene_name
Genes (67): ACSS2, ACTA2, AGTR1, AGTR2, ALDH1A1, CCR10, CCR2, CD44, CD63, CDH1, CPT1A, CTNNB1, CTSK, CXCR1, CXCR2, CXCR4, DCT, EGFR, EPOR, ERBB3, ERBB4, ESR1, FGFR2, FLT4, FSCN1, GAPDH, GLS, HMGA2, ID1, IGF2, IGFBP2, IGFBP4, IGFBP5, IGFBP6, ITGB3, KIT, LGALS3, LYVE1, MLANA, MMP14, MMP2, MMP9, MUC16, NR2F2, PDGFRA, PDPN, PGR, PMEL, PRLR, PROX1, PTGS2, REN, RICTOR, S100A4, SDC1, SDC2, SLC16A1, SOX9, SRC, SYK, THY1, TNFRSF11B, TNFSF10, TNFSF11, TYRP1, VEGFC, VEGFD
